Paper: PMC11787432
Source: Rummagene, which extracts columns of genes from supplementary tables. Genes are given as human symbols even where the study used another organism, and not in the table's order.

Column: mmc1.docx-0-Target
Genes (18): MMP9, CDC42, MAPK1, APP, STAT3, MAPK14, HIF1A, HDAC1, ERBB2, JAK2, ATM, ESR1, MDM2, ITGB1, NOS3, MAPK3, CASP3, HDAC2

Column: mmc1.docx-0-Target_1
Genes (17): CDK1, ACE, TNF, AKT1, CASP8, GRM5, RAC1, MMP2, CTNNB1, VEGFA, PIK3R1, EGFR, HSP90AB1, IL6, RAF1, CREBBP, GRB2
